Source: Rummagene, which extracts columns of genes from supplementary tables. Genes are given as human symbols even where the study used another organism, and not in the table's order.

Genes (13): CXCL16 CCL2 CXCL2 CX3CL1 CXCL14 CCL20 CXCL12 CCL5 CCL21 CXCL1 CXCL8 CXCL10 CXCL5
Column: cancers-11-01445.nxml--Name
Caption: in the outcome of PDAC cells/patients and chemokines clearly interacting with the NF-κB pathway (**Table 2**)  Chemokine/NF-κB pathway interactions in PDAC with the corresponding literatureCCR2/4/5CCR1/3/5CCR6CCR7CXCR2CXCR1/2CXCR3CXCR4/7unknownCXCR6CX3CR1

Genes (6): CCR6 CXCR2 CXCR3 CX3CR1 CCR7 CXCR6
Column: cancers-11-01445.nxml--Receptor

Paper: PMC6826905
